Paper: PMC5738277
Gene lists read by software from the paper's tables and supplementary files (Rummagene). Names were converted to human gene symbols, whatever the organism studied; row order is not kept.

Column: v1.xml-Table_2-Target_s
Genes (7): FAP, MSLN, ROR1, ERBB2, GPC3, EGFR, MUC1
